Paper: PMC12664603 (part 1 of 2)
Gene lists read by software from the paper's tables and supplementary files (Rummagene). Names were converted to human gene symbols, whatever the organism studied; row order is not kept.

Column: mmc3.xlsx-UP-Unnamed_1
Genes (1724): ABCA10, ABCA12, ABCA13, ABCA7, ABCB1, ABCC6, ABCG4, ABHD13, ABI3BP, ABLIM2, ACE2, ACKR4, ACVR1C, ACYP1, ADA2, ADAD2, ADAM22, ADAM23, ADAM28, ADAM33, ADAM7, ADAMTS16, ADAMTS18, ADAMTS3, ADAMTS6, ADAMTSL1, ADCY1, ADCY2, ADCY5, ADCYAP1, ADCYAP1R1, ADGRA1, ADGRA3, ADGRB2, ADGRB3, ADGRD1, ADGRD2, ADGRE3, ADGRG3, ADGRL3, ADRA1D, AFG2A, AFP, AGPAT4, AJAP1, AK7, AK9, AKAP6, AKNAD1, ALDH16A1, ALDH3A1, ALG6, ALK, ALLC, ALOX15B, ALOX5AP, ALS2CL, ALX4, AMER2, AMOTL1, AMPD1, AMPH, ANGPTL5, ANK2, ANKFN1, ANKRD55, ANKRD6, ANKRD62, ANKRD7, ANO4, ANO6, ANO9, ANPEP, ANTXR2, ANXA8L1, AOC1, AP3B2, APBB1IP, APBB2, APC2, APELA, APOBEC3A, APOBEC3D, APOBEC3G, APOBR, APP, AQP11, ARB2A, ARG2, ARHGAP20, ARHGAP35, ARHGEF10L, ARHGEF40, ARL11, ARL4C, ARL4D, ARMC2, ARMC3, ARMCX1, ASB2, ASB4, ASCL1, ASPA, ASPN, ASTN1, ASXL3, ATAD5, ATCAY, ATP1A3, ATP2A3, ATP2B3, ATP4A, ATP6V1C2, AUTS2, AVPR1B, B3GALT2, B3GNT8, B4GALNT1, B4GALNT2, B4GALNT3, BAALC, BARD1, BARX2, BBS4, BCL11B, BCL2, BCL2A1, BDH2, BDKRB1, BDKRB2, BEGAIN, BEND3, BEND7, BEST3, BFSP1, BFSP2, BICDL1, BLACAT1, BMAL2, BMP2K, BMP7, BMP8A, BMX, BNC1, BNC2, BRDT, BRICD5, BRINP1, BRINP2, BRME1, BRMS1L, BSN, BSND, BTBD3, BTG3, BUD13, C10orf105, C10orf67, C14orf132, C14orf180, C16orf89, C1QL1, C1QL3, C1QTNF2, C1QTNF3, C21orf58, C21orf91, C22orf42, C2CD3, C2orf76, C3orf22, C5orf34, C6orf118, C6orf141, C8orf88, C9orf40, CA10, CA11, CA14, CA3, CA8, CABCOCO1, CABLES1, CABP7, CACNA1A, CACNA1E, CACNA1F, CACNA2D1, CACNA2D2, CACNA2D3, CADM1, CADM3, CALB1, CALB2, CALCA, CALCB, CALM1, CALM3, CALY, CAMK2A, CAMK2N2, CAMK4, CAND2, CAPN12, CAPN6, CAPN8, CAPS2, CARD11, CARD6, CARMIL3, CATSPER1, CAVIN4, CBFA2T2, CBLN4, CCBE1, CCDC141, CCDC146, CCDC150, CCDC158, CCDC175, CCDC177, CCDC178, CCDC187, CCDC33, CCDC34, CCDC39, CCDC74B, CCDC77, CCDC8, CCDC80, CCDC82, CCDC88A, CCDC88B, CCK, CCKBR, CCL3L1, CCM2L, CCNA1, CCNF, CCNO, CCNP, CCR10, CD101, CD22, CD274, CD300LG, CD38, CD55, CD69, CD79A, CDC20B, CDC25B, CDC45, CDH11, CDH12, CDH18, CDH19, CDH2, CDH22, CDH23, CDH8, CDHR1, CDIN1, CDK18, CDK2, CDKAL1, CDKN1C, CDKN2C, CDON, CEACAM21, CEACAM3, CEACAM4, CEACAM5, CEACAM6, CEL, CELF3, CELF4, CELSR2, CEMIP, CEND1, CENPC, CENPK, CENPS, CENPS-CORT, CEP120, CEP128, CEP72, CERKL, CFAP107, CFAP206, CFAP221, CFAP299, CFAP45, CFAP57, CFAP61, CFAP74, CFAP77, CHAD, CHAF1B, CHD5, CHD7, CHGB, CHML, CHN1, CHRM4, CHRNA1, CHRNA3, CHRNA4, CHRNB1, CHRNB4, CHST1, CHST11, CHST13, CHTF18, CIBAR2, CILP, CIMIP5, CIMIP6, CIROZ, CIT, CITED1, CLCA2, CLCN5, CLCNKA, CLCNKB, CLDN11, CLEC10A, CLEC5A, CLEC7A, CLMP, CLNK, CLSPN, CLTCL1, CLVS1, CMKLR2, CNGA4, CNGB1, CNIH2, CNKSR3, CNR1, CNTN1, CNTN2, CNTN5, CNTNAP5, CNTRL, COL10A1, COL11A1, COL16A1, COL17A1, COL19A1, COL1A2, COL21A1, COL22A1, COL25A1, COL4A6, COL8A1, COL8A2, COL9A1, COLGALT2, COMMD3, CORIN, CORO1A, CORO1C, CORO2B, CORO6, CORT, COTL1, COX6B2, COXFA4L3, CPA1, CPA2, CPA4, CPA5, CPA6, CPE, CPEB1, CPT1C, CPXM1, CR2, CRABP1, CRACD, CRACDL, CRB1, CRB2, CRHR2, CRIP1, CRIP2, CRMP1, CROCC2, CRTAC1, CRYBG2, CRYGN, CSF3R, CSMD1, CSMD2, CSMD3, CSRNP3, CST6, CSTA, CTHRC1, CTRC, CTSV, CTXN3, CUEDC1, CXCL1, CXCL12, CXCL13, CXCL14, CXCL17, CXCL5, CXCL8, CXXC4, CYP11A1, CYP11B1, CYP17A1, CYP21A2, CYP26B1, CYP27C1, CYP2W1, CYP4F8, CYTH2, DAND5, DAPL1, DAPP1, DBH, DBNDD2, DCAF4L2, DCLK2, DCLK3, DCX, DDB2, DDHD1, DDX11, DEGS1, DEPDC1B, DERA, DERL3, DGKB, DGKG, DGKI, DIO2, DIRAS3, DISP1, DISP3, DKK2, DLG2, DLGAP1, DLGAP3, DLK1, DLL3, DLX5, DLX6, DMC1, DMKN, DNAH17, DNAI2, DNAJC1, DNAJC6, DNALI1, DNM1, DNM3, DNMT1, DNMT3B, DOCK11, DOK5, DONSON, DPF1, DPF3, DPP6, DPYSL2, DPYSL3, DPYSL5, DRAXIN, DRC10, DRC8, DRD2, DRP2, DSC1, DSC3, DSCAM, DSCAML1, DTL, DUOX1, DUOX2, DUOXA1, DUOXA2, DUSP10, DUSP26, DUSP4, DYDC2, DYRK2, DZIP1, E2F1, E2F2, E2F7, E2F8, EAF2, EBF3, ECE2, ECEL1, ECT2L, EDA, EDA2R, EDIL3, EEIG2, EFNA5, EFR3B, EGR2, EID3, ELAVL2, ELAVL3, ELAVL4, ELF4, ELN, ELOVL2, EMX1, ENAM, ENC1, ENKUR, ENO2, ENPP6, ENTPD3, EPB41L4A, EPHB1, EPHB2, EPHX4, EPM2A, EPSTI1, ERC2, ERFE, ERICH3, ERMN, ESPNL, ESR1, ETV1, ETV4, ETV5, EVA1A, EXOSC9, EXTL1, EXTL2, EYA2, EZH2, FAABTP, FABP4, FABP5, FAIM2, FAM117B, FAM161A, FAM163B, FAM167A, FAM178B, FAM184A, FAM20A, FAM241B, FAM43B, FAM81B, FANCA, FANCM, FANK1, FAR2, FAT2, FAT3, FAT4, FAXDC2, FBLN1, FBXO17, FBXO43, FBXW12, FBXW7, FCAMR, FCER2, FDX1, FDXR, FER1L5, FGF14, FGF17, FGF5, FGF9, FGFR2, FGFR3, FHAD1, FIG4, FIGN, FLNA, FLRT1, FLRT2, FLRT3, FLT3LG, FMN2, FMO1, FNDC5, FOLR1, FOXA2, FOXB1, FOXD4, FOXD4L6, FOXG1, FOXO4, FOXO6, FOXP2, FOXRED2, FREM1, FREM2, FRMD1, FRMD3, FRMD5, FRMPD1, FRMPD2, FSD1, FSIP2, FSTL4, FUT8, FUT9, FXYD2, FXYD6, FXYD6-FXYD2, GAB2, GABRQ, GAD1, GAGE12C, GAGE12D, GAGE12E, GAGE12F, GAGE12G, GAGE12H, GAGE13, GAL3ST4, GALNT16, GALNT8, GAP43, GAS1, GAS6, GAS7, GBX2, GCH1, GCK, GCSAM, GDF10, GDF5, GDNF, GDPD2, GET1, GFI1, GFRA1, GFRA2, GFRA3, GINS2, GIPC2, GLCE, GLDN, GLI2, GLIPR1, GLT8D2, GMNC, GNAI1, GNAO1, GNB4, GNG2, GNG3, GNG8, GOLGA8G, GPC2, GPC3, GPC5, GPC6, GPM6A, GPM6B, GPR12, GPR132, GPR137C, GPR142, GPR173, GPR176, GPR19, GPR3, GPR52, GPR55, GPR88, GPRC5B, GPRIN1, GRAMD1B, GRIA1, GRIA2, GRIA4, GRID1, GRIK1, GRIK3, GRIK5, GRIN2C, GRIN2D, GRK1, GRM1, GRM2, GRM4, GRM8, GRP, GSTCD, GSTM1, GSTM2, GSTM5, GSTP1, GUCY2C, GVQW3, H2AZ1, H2BW2, HAPLN1, HAUS5, HCAR2, HCAR3, HCN3, HCRT, HCRTR1, HELLS, HEPACAM2, HES5, HES6, HFM1, HGFAC, HHIPL2, HHLA2, HLA-DOB, HMCN2, HMGB3, HMGN2, HMGN3, HMGN5, HMSD, HMX2, HMX3, HNRNPL, HOMER1, HORMAD1, HOXA2, HOXB2, HOXB3, HOXB4, HOXB5, HOXB6, HOXB7, HOXB8, HOXB9, HOXC8, HOXD10, HOXD11, HOXD13, HOXD9, HPCA, HPSE, HR, HRK, HS3ST1, HS3ST6, HSD3B1, HSD3B2, HSPA2, HTATSF1, HTR3A, ICA1L, ID1, IDS, IFI30, IFITM10, IFT25, IGBP1, IGDCC3, IGF2, IGFBP2, IGFBP5, IGFBPL1, IGFL4, IGFN1, IGLL1, IGSF11, IGSF9, IL12RB2, IL13RA2, IL15, IL19, IL1RAPL2, IL2RB, IL36RN, IL5RA, ILDR2, INPP4B, INPP5J, INS-IGF2, INSC, INSL5, INSM1, INSM2, INSRR, INSYN1, IQCC, IQCJ-SCHIP1, IQSEC3, ISL1, ISLR2, ISM1, ITGB6, ITGB8, ITLN1, ITPRID1, ITPRIPL1, ITSN1, JAKMIP2, JAM3, JCHAIN, JPH4, KALRN, KATNAL1, KBTBD12, KCNA1, KCNA2, KCNA6, KCNC1, KCND2, KCNF1, KCNH1, KCNH3, KCNH4, KCNH6, KCNH8, KCNIP3, KCNJ1, KCNJ5, KCNJ6, KCNK10, KCNK12, KCNK17, KCNK2, KCNK5, KCNK9, KCNMB2, KCNN2, KCNS2, KCNT1, KCNT2, KCTD12, KCTD19, KHDC1L, KHDRBS2, KIAA0408, KIAA1549L, KIAA1614, KIAA1755, KIAA2012, KIF17, KIF19, KIF1A, KIF26A, KIF26B, KIF5A, KIFC3, KIRREL2, KIRREL3, KLHDC8A, KLHL13, KLHL14, KLHL2, KLHL30, KLHL32, KLHL4, KLHL41, KLK10, KLK11, KLK12, KLK8, KLK9, KLRC1, KLRC2, KLRC3, KRABD1, KRT15, KRT16, KRT20, KRT5, KRT7, KRT72, KRT73, KRT83, KSR1, L1CAM, L3MBTL3, L3MBTL4, LAMB3, LARGE1, LAT2, LCA5, LCN8, LCNL1, LCT, LDB3, LGI2, LGI3, LGR5, LGR6, LHFPL5, LHX2, LHX3, LHX9, LIF, LIG1, LIMCH1, LIN7B, LINC02798, LINGO2, LMO1, LMO2, LMO3, LMO4, LNP1, LOC102723475, LOXHD1, LOXL1, LPCAT4, LRFN2, LRP2, LRRC15, LRRC17, LRRC34, LRRC4B, LRRC55, LRRC66, LRRC74B, LRRC9, LRRCC1, LRRN1, LRRN2, LRRTM2, LRRTM4, LSP1, LTBP2, LYPD1, LZTS3, M6PR, MAB21L1, MACC1, MACROH2A1, MAFA, MAGEF1, MAGEL2, MAK, MAL, MAMSTR, MAN1A1, MAP1A, MAP2, MAP6, MAPK10, MARCHF1, MARCHF4, MARCKS, MARCO, MARK1, MATN1, MBLAC1, MBNL3, MBOAT1, MCEMP1, MCHR1, MCIDAS, MCOLN3, MDGA1, MDH1B, MEAF6, MEAK7, MED25, MEGF10, MEGF9, MEIS2, MELTF, MET, MFAP2, MFSD2A, MGAM2, MGAT3, MGAT4C, MGAT5B, MICAL1, MICU2, MICU3, MMP16, MMP2, MMP3, MND1, MORN5, MPC1, MPP1, MRC2, MRGPRE, MROH2A, MS4A15, MS4A8, MSANTD3-TMEFF1, MTCL3, MTMR7, MTNAP1, MTSS1, MTURN, MUC16, MUC19, MUC4, MUC5AC, MUCL1, MVB12B, MXRA5, MYBL1, MYBPHL, MYLK2, MYLK3, MYO3A, MYO3B, MYO7B, MYOM1, MYOM2, MYT1L, N4BP2, NAA40, NAALADL1, NAALADL2, NALF1, NANOS1, NAP1L3, NAPSA, NAT16, NAV2, NAV3, NCAM1, NCKAP1L, NDP, NDST3, NEB, NECAB1, NEGR1, NELL1, NELL2, NEMP2, NEURL1, NEUROD2, NFASC, NFATC2, NGB, NHERF4, NHS, NHSL1, NIBAN3, NKAIN2, NKAIN4, NKD2, NKX2-1, NLGN4X, NLRP1, NLRP11, NLRP14, NME8, NNAT, NNT, NOD1, NOG, NOL4, NPAS1, NPAS4, NPBWR1, NPFFR1, NPHP1, NPHS1, NPNT, NPPA, NPPC, NPTX1, NPTXR, NR2F1, NR5A1, NRCAM, NRG2, NRG3, NRG4, NRGN, NRK, NRTN, NRXN1, NRXN2, NRXN3, NSG2, NT5C, NTN3, NTNG1, NTRK1, NUAK1, NUDT3, NUF2, NUGGC, NUP210L, NUP62CL, NXT2, NYAP1, NYAP2, NYNRIN, ODAD1, ODF2L, OGN, OLFML3, OMD, OPCML, OPRD1, OPRK1, OSBPL3, OSBPL6, OTOF, OTP, OVOL3, OXER1, P2RX6, P2RY2, P4HA3, PABIR2, PADI1, PAGE2, PAGE2B, PAGE5, PAK5, PALLD, PAM, PAMR1, PAQR8, PARD6G, PARP2, PARP6, PAX5, PAX6, PCDH11X, PCDH11Y, PCDH15, PCDH18, PCDH19, PCDH20, PCDH7, PCDH8, PCDH9, PCDHB1, PCNA, PCP4, PCSK1, PCSK2, PCSK5, PCYT1B, PDE10A, PDE5A, PDE6B, PDE7B, PDGFRL, PDZD4, PDZRN4, PEG10, PEX5L, PGAM2, PGAP1, PGBD5, PGM2L1, PGR, PHACTR1, PHACTR3, PHC1, PHEX, PHF19, PHLDB1, PHTF1, PHYHIPL, PIANP, PID1, PIGC, PIM2, PIP4K2A, PITPNM2, PIWIL1, PIWIL4, PJVK, PKIB, PKP2, PLAC1, PLAC8, PLCB2, PLCD4, PLCH2, PLCL2, PLCXD2, PLCXD3, PLD4, PLEKHG4, PLEKHG5, PLEKHH2, PLLP, PLPP4, PLPPR4, PLXNA2, PLXNB1, PLXNC1, PLXND1, PNMA1, PNMA2, PNMA3, PNMA6A, PNMA8B, PNMA8C, PNMT, PNOC, PNPLA1, POLE2, POMC, POTEC, POTEG, POTEM, POU2AF1, POU2AF2, POU2F2, POU3F1, POU3F2, POU4F1, POU6F1, PPP1R14C, PPP1R14D, PPP1R1A, PPP1R1C, PPP1R36, PPP2CB, PPP2R2B, PRCD, PRDM5, PRDM6, PRDM8, PRG4, PRICKLE1, PRKG2, PRKN, PRLHR, PRMT6, PRODH, PROKR1, PROX1, PROZ, PRPH2, PRR29, PRSS1, PRSS12, PRSS2, PRSS50, PRTFDC1, PRTG, PSTPIP1, PTCHD1, PTCHD4, PTGES3L, PTGFR, PTGIS, PTHLH, PTN, PTPN2, PTPRH, PTPRN, PTPRQ, PTPRR, PTPRZ1, PVALB, QTMAN, RAB2B, RAB38, RAB39A, RAB3C, RAB3IP, RABGAP1L, RAD51AP1, RADX, RALYL, RASA4, RASL11B, RASSF5, RASSF6, RBBP8, RBFOX3, RBM11, RBM38, RBMX, RBP1, RCOR2, RD3, RDH12, REEP2, REEP4, RELL1, RELN, RET, RFESD, RFTN1, RFX2, RGS12, RGS16, RGS4, RGS7, RHBDF1, RHBDL3, RHBG, RHOBTB3, RHOU, RIBC2, RIC8B, RIMS1, RIMS2, RIMS3, RIMS4, RIPOR3, RIPPLY3, RLN1, RLN2, RNASEH2A, RNF182, RNF183, RNFT2, ROBO1, ROR2, RORA, RP1, RP1L1, RPGRIP1, RPRM, RSPO1, RTBDN, RTKN2, RTL5, RTL9, RTTN, RUFY4, RUNDC3B, RUNX1T1, RXRG, RYR1, S100A14, S100A2, S100A4, S100A6, S100B, S100Z, SAA1, SAA2, SAA2-SAA4, SACK1A, SAMD3, SARDH, SATL1, SAYSD1, SBK1, SCARA3, SCG2, SCG5, SCGN, SCHIP1, SCLT1, SCML1, SCN11A, SCN1A, SCN2B, SCN3A, SCN5A, SCN9A, SCUBE3, SDK2, SDR9C7, SEC14L6, SECISBP2, SEMA3A, SEMA3D, SEMA5B, SEMA6D, SERPINB10, SERPINB2, SERPINB5, SERPINE2, SERPINI2, SESN1, SEZ6, SEZ6L, SFRP4, SFTPB, SGCB, SGCE, SGIP1, SGPP2, SGTB, SH2D5, SH3BGRL, SH3BGRL2, SH3GLB1, SHANK1, SHC3, SHC4, SHISA8, SHISAL1, SHOX2, SIAH3, SIMC1, SIRPB1, SIX3, SKAP1, SKAP2, SKOR1, SLC16A12, SLC16A7, SLC17A7, SLC18A1, SLC18B1, SLC1A2, SLC22A10, SLC24A2, SLC24A3, SLC24A4, SLC26A9, SLC28A3, SLC2A13, SLC35D3, SLC36A4, SLC38A1, SLC38A5, SLC38A8, SLC39A12, SLC39A8, SLC47A2, SLC4A10, SLC4A11, SLC4A8, SLC51B, SLC52A1, SLC5A12, SLC5A5, SLC68A1, SLC6A20, SLC6A6, SLC7A14, SLC8A1, SLC9A3, SLC9C1, SLCO1A2, SLCO3A1, SLCO4C1, SLCO5A1, SLIT2, SLITRK2, SLITRK5, SMAD9, SMARCB1, SMC1B, SMCO2, SMIM28, SMIM35, SMIM8, SMYD3, SNCAIP, SNCB, SNCG, SNTG2, SNX24, SORCS2, SOX2, SP140, SP7, SPA17, SPAG17, SPAG5, SPAG6, SPATA12, SPATA33, SPATA6L, SPINK2, SPMAP2, SPMIP4, SPMIP6, SPP1, SPPL2B, SPRR1A, SPTB, SPTLC3, SPX, SRPX2, SRRM3, SSBP2, SSUH2, ST18, ST6GALNAC5, ST8SIA2, STAC, STAP1, STAR, STARD9, STEAP3, STK32A, STK32B, STK33, STMN2, STMND1, STON2, STOX2, STRA6, STRIP2, STUM, STX1A, STX2, STXBP5L, SULF2, SULT2B1, SUSD3, SV2A, SV2B, SV2C, SVBP, SVOP, SYCE2, SYCP2, SYK, SYN3, SYNE3, SYNGR4, SYT1, SYT11, SYT5, SYT6, SYT8, SYTL3, SYTL5, TAFA1, TAGLN3, TAS2R14, TBC1D1, TBC1D22A, TBXT, TCEAL7, TCERG1L, TCF21, TCP11, TDRD12, TDRD9, TEAD1, TEDC1, TEDC2, TEKT2, TENM3, TERT, TET1, TEX15, TFAP2B, TGFB2, TGM4, TH, THSD8, TIMELESS, TINF2, TLE2, TLE6, TLR1, TLR7, TLX1, TLX3, TM6SF1, TMC2, TMC3, TMCC2, TMEFF1, TMEM100, TMEM108, TMEM116, TMEM130, TMEM132B, TMEM143, TMEM145, TMEM150C, TMEM151B, TMEM163, TMEM17, TMEM171, TMEM179, TMEM190, TMEM225B, TMEM232, TMEM238L, TMEM242, TMEM260, TMEM35A, TMEM51, TMEM52B, TMEM63C, TMEM65, TMEM74, TMIE, TMPRSS11E, TMPRSS4, TMPRSS6, TMPRSS9, TMSB4X, TMX4, TNC, TNFRSF11A, TNFRSF25, TNFRSF8, TNNC2, TNNI2, TNNT3, TNR, TOGARAM2, TONSL, TP53TG5, TP73, TPBG, TPK1, TPO, TPPP, TRDN, TREM1, TREML1, TRHDE, TRIB2, TRIL, TRIM29, TRIM45, TRIM67, TRIM72, TRIM9, TRMT9B, TRPM3, TRPM5, TRPV2, TRPV3, TSHR, TSHZ2, TSPAN11, TSPAN12, TSPAN32, TSPEAR, TTBK1, TTC7B, TTC9B, TTLL9, TUBA1A, TUBAL3, TUSC3, TXLNB, TYMS, UBE2QL1, UBE3D, UBXN8, UCHL1, UCP2, UGT2B11, UGT2B28, UGT8, UMODL1, UNC13A, UNC79, UNK, UPP2, USH1C, USH2A, USP11, USP18, USP2, UTS2B, VAT1L, VCAN, VDR, VEGFC, VEPH1, VGF, VIL1, VIT, VMA21, VSNL1, VSTM2A, VTCN1, VWA3B, VWA5A, VWA5B2, WDR17, WDR41, WDR47, WDR49, WDR62, WDR86, WFDC2, WNT11, WNT9A, WRAP73, WSCD1, WSCD2, WWOX, XCL1, XCL2, XKR5, XRCC4, YBX2, YIPF7, ZACN, ZBBX, ZBED11, ZCCHC12, ZCCHC18, ZDHHC11B, ZDHHC19, ZDHHC2, ZDHHC22, ZFR2, ZNF214, ZNF296, ZNF311, ZNF367, ZNF488, ZNF521, ZNF536, ZNF620, ZNF711, ZNF735, ZNF750, ZNF75D, ZNF853, ZNRF1, ZP1, ZSCAN10, ZYG11A

Column: mmc3.xlsx-DOWN-Unnamed_1
Genes (533): AAK1, ABCG1, ABHD11, ABHD12B, ACAD8, ACHE, ACLY, ACP6, ACSBG2, ACSL3, ACSM3, ACVR1B, ADAM2, ADAM9, ADGRF5, ADGRG2, ADPRHL1, AGR3, AHNAK, AK4, ALDH18A1, AMER1, AMMECR1L, AMPD3, AMTN, ANKRD29, ANKRD34A, ANO7, ANXA11, AP1S3, AP3M2, ARFIP2, ARHGAP26, ART3, ASB13, ATF7, ATOH8, ATOSB, ATP10A, ATP7B, B4GALT1, BAIAP2L1, BCL6, BIRC3, BPIFB2, C10orf95, C11orf24, C17orf107, C19orf33, C2CD4D, C6orf132, CA4, CA5B, CANT1, CAPN14, CBLC, CBR3, CCT4, CD151, CD8B, CD8B2, CDC42SE1, CDKL5, CEBPZOS, CENPN, CFTR, CHKA, CHRD, CHRM3, CHST2, CHSY1, CKB, CLDN10, CLDN3, CLDN4, COG3, COL20A1, COL9A2, COXFA4L2, CPLX3, CRAT, CREB3, CREB3L1, CRISPLD1, CSGALNACT1, CSRNP1, CST1, CTTN, CYP1A1, CYP4F22, DBNDD1, DDIT4, DDX4, DHDH, DHRS13, DLEU7, DNAJB2, DNAJC5, DQX1, DUSP3, EDARADD, EDC3, EEF1B2, EEF2K, EFCC1, EFNA1, EHD3, EIF1AX, EIF3B, ELMO2, ENO1, EPPK1, EPYC, ERG, EVX1, F5, FAAH, FAM170A, FAM240C, FAM3D, FASN, FBXO11, FBXO2, FEV, FFAR2, FKBP10, FKBP1B, FKBP5, FMOD, FNTA, FOXL2, FXYD3, GABRR2, GALNT18, GCAT, GCLC, GDF11, GFOD2, GFPT1, GFUS, GGT1, GGTLC1, GGTLC2, GIPC1, GJB1, GJB6, GLB1L3, GMPPA, GOLGB1, GPRC5D, GRIA3, GRID2, GRK2, GRPR, GSDMC, GUCY1A1, H1-2, H1-4, H2AC7, H2BC14, H2BC15, H3C14, H3C15, H3C4, H4C11, H4C12, H4C14, H4C15, H4C16, H4C4, H4C5, HADHA, HDAC11, HERPUD1, HGSNAT, HHIPL1, HIF1A, HIGD2B, HK2, HLA-DMB, HMX1, HOMER2, HOXB13, HPN, HRH4, HS1BP3, HS3ST4, HSP90AB1, IFI27, IFNGR1, IFRD1, IGF1R, IHH, IKBKB, IMPDH1, INAFM2, INHBB, INSL3, IRX4, ISG15, ITM2A, ITPKC, ITPRIPL2, IVD, JUP, KAT6A, KBTBD6, KBTBD7, KCNE3, KCNJ12, KCNJ18, KCNN4, KDM4B, KDM6A, KLHL11, KMT2A, KMT2C, KRTAP5-11, LAMA3, LAMC2, LAS1L, LDHA, LDLRAD3, LEO1, LIMS1, LIMS3, LIMS4, LMAN1L, LPXN, LRP5, LRPPRC, LRRC41, LUZP1, MAFF, MAFK, MAGEB17, MAP2K3, MAPKAPK3, MARVELD1, MATK, MCC, MCOLN2, MDFI, MEP1A, METTL27, MFSD6L, MGA, MICA, MICAL2, MID2, MIDEAS, MKNK2, MMEL1, MMS19, MNMIP1, MOGAT1, MPI, MSX1, MT-ND6, MUC12, MUC17, MUC3A, MXD4, MYC, MYO18B, NAA60, NANS, NAT10, NDRG1, NEDD9, NEFH, NEK5, NET1, NFKB2, NFKBIE, NKX6-2, NME3, NME4, NOTCH2NLA, NOTCH2NLB, NOTCH2NLC, NPM3, NPR1, NPY4R, NPY4R2, NR1D1, NR2E3, NRARP, NSD3, NSF, NUP93, NXNL2, OAZ3, ODAM, OGFOD1, OPHN1, ORAI3, OSBPL5, OVOL1, P3H4, PABPC4L, PACSIN2, PAOX, PAX1, PCDH1, PDE3B, PDE4D, PDGFA, PDHA1, PDHA2, PDLIM4, PDZK1IP1, PEBP4, PFKM, PGBD4, PGK2, PHF12, PHGR1, PHKA2, PI15, PIBF1, PIGR, PIKFYVE, PIM3, PKDCC, PLA2G2C, PLA2G4D, PLAAT3, PLAT, PLEKHB2, PMM2, PMS2, PMVK, PNPT1, POFUT4, POLB, POLR1A, POLR3A, PPEF1, PPM1B, PPP1R11, PPP1R1B, PPP6R3, PRKCD, PROM2, PRSS22, PSCA, PTCD3, PTK6, PTPA, PTX4, PUS10, PXN, PYGB, RAB11FIP5, RAB40B, RAB6B, RABL6, RAC1, RAC3, RAG1, RANBP2, RAP1GAP, RASL10A, RASSF7, RBM20, RBM24, REG4, REL, RFLNA, RFX6, RGPD1, RGPD2, RGPD3, RGPD4, RHOB, RHOD, RNF170, RNF225, RNF24, RNF43, RORB, RORC, RSPH6A, RXFP4, S100P, SAMM50, SCN1B, SCNN1B, SCNN1G, SCUBE2, SDR16C5, SEC14L5, SEC24C, SEC61A1, SECTM1, SFMBT2, SFTPA1, SFTPA2, SHH, SLC11A2, SLC12A2, SLC16A3, SLC20A2, SLC22A16, SLC22A23, SLC22A3, SLC25A23, SLC25A37, SLC26A6, SLC27A6, SLC2A7, SLC35B4, SLC35F6, SLC44A4, SLC45A1, SLC46A2, SLC9A9, SMC2, SMIM32, SMIM41, SNAP23, SOX14, SOX8, SOX9, SPAG4, SPDYE11, SPDYE17, SPINK1, SPOCK2, SPRING1, SPRYD3, SPSB1, SRARP, SRMS, ST6GAL1, STAMBP, STEAP4, STK39, STRIT1, STRN, STYXL1, SULT1C2, SULT1C4, SUPT20H, TAC1, TACC1, TACC2, TAFA2, TBL2, TBXAS1, TDP2, TDRD3, TESMIN, TFEB, TG, THOC2, THPO, THRA, THRAP3, THSD4, TICAM1, TJP1, TLCD3A, TM2D2, TMC5, TMEM11, TMEM141, TMEM150A, TMEM178A, TMEM213, TMEM268, TMEM63A, TNFSF12, TNFSF12-TNFSF13, TOLLIP, TPD52L2, TPM1, TRADD, TRIM8, TRIT1, TSC22D1, TSPAN8, TTLL12, TUBA3C, TUBA3D, TUBA3E, TXNIP, TXNRD2, TYW5, UGDH, USP34, USP54, USP7, UTP15, VDAC2, VEGFA, VWA5B1, WASHC2A, WASHC2C, WBP1L, WDR13, WDR75, WNT10B, WNT2, WNT5B, WWP2, XBP1, XG, YIPF6, ZC3HAV1, ZDHHC18, ZDHHC9, ZER1, ZFAND2A, ZFAND4, ZFHX3, ZFP36, ZKSCAN1, ZMYND8, ZNF12, ZNF121, ZNF217, ZNF385A, ZNF443, ZNF454, ZNF503, ZNF511, ZNF550, ZNF586, ZNF671, ZNF773, ZNF799

Column: mmc7.xlsx-DESeq_output_ATCC_SCR_vs_ATCC_s-Unnamed_1
Genes (608): AADAT, AASS, ABAT, ABCA12, ABCA2, ABCD1, ABHD17A, ABHD2, ACACB, ACADSB, ACE2, ACOX1, ACTA2, ACTG2, ACTR3, ACVR1, ADAM7, ADAMTS1, ADAP1, ADAR, ADRA2A, AFF3, AGO1, AGR2, AIF1L, AJM1, AKAP5, AKT1, ALPK2, AMOTL1, ANKRD46, ANP32A, AP1B1, AP2A1, AP2B1, API5, APLN, ARF6, ARHGAP6, ARHGEF26, ARID5B, ARL6IP1, ARRDC4, ASAH1, ASPHD1, ASPNAT, ASS1, ATN1, ATOX1, ATP1B1, ATP2B4, ATP6AP1, ATP6V0E2, ATP9A, AURKAIP1, AZGP1, B2M, B4GALT4, BAMBI, BCAP29, BCR, BID, BMX, BOK, BRD3, BRI3BP, BTG2, C12orf76, C1orf21, C8orf82, CA13, CAB39, CAB39L, CALD1, CAMK2B, CAMK2N1, CAMKK2, CANT1, CAPN13, CAPN2, CARNMT1, CASTOR2, CAT, CBX1, CBX6, CCDC78, CDC34, CDK19, CDKN1A, CDKN2B, CEBPA, CERS1, CERS4, CGNL1, CILK1, CITED4, CKB, CLDN12, CLDN3, CLDN4, CLU, CLUH, CMAS, CMPK1, CNP, CNTNAP2, COL6A1, COL7A1, CPSF1, CPSF7, CPT1A, CRACR2B, CRAT, CTSO, CTXN1, CUL7, CUX1, CXCL10, CYP3A5, CYTH3, D2HGDH, DBNDD1, DCP1A, DCTN3, DCUN1D1, DCUN1D5, DCXR, DDC, DDIT4, DDRGK1, DDX60, DEAF1, DENND5A, DGKB, DHRS13, DIAPH1, DIO1, DNAJC1, DNHD1, DPP7, DPY19L1, DPYSL4, DSG2, DUSP4, DUSP8, DYNLT2, EAPP, ECHDC3, ECI2, EFNA3, EFNB2, EFR3A, EGFL7, EGLN3, EIF3C, EIF3CL, ELL, ELOVL5, ELOVL6, ELOVL7, EMC10, ENC1, EPB41L4B, EPHX1, EPN1, ERAP1, ERO1A, ESPN, ETFB, EVPL, F5, FAAH, FAM110B, FAM120C, FAM53B, FAM89B, FAR1, FASN, FAT1, FBRSL1, FBXL6, FBXO9, FBXW5, FEM1A, FKBP9, FLNA, FN1, FNDC3B, FOSL2, FOXO3, FRAT2, FTL, FXYD3, GALNT10, GAREM1, GBP1, GBP2, GCN1, GET4, GFUS, GGT1, GID8, GIMAP6, GIPC1, GJB1, GLO1, GLYATL1, GMIP, GNA11, GNB1, GNB2, GNG12, GNPDA1, GNS, GPR137, GPR158, GPS1, GPX4, GRAMD1A, GRB10, GRIN3A, GRK2, GRPEL1, GSE1, GSN, GSTA4, GUCY1A1, H1-2, H2AC18, H2AC19, H2AC20, H2AJ, H2BC12, H2BC18, H2BC21, H2BC5, H3C10, H4C14, H4C15, HACL1, HAGHL, HCCS, HCN2, HDAC10, HES4, HIP1, HIP1R, HIPK1, HK2, HMG20B, HMGA1, HMGCS1, HOXB13, HOXC4, HPCAL1, HS6ST1, HSD11B2, HSD3B7, ICE1, ID2, IDH1, IFI27, IFI44, IFI6, IGF2R, IGFBP3, IL17RC, INF2, INHBB, INPP5A, IQGAP1, IRF2BPL, ISYNA1, ITGAV, ITPK1, ITPR1, IVD, JUND, KANK2, KCNN2, KIAA0232, KIAA0930, KIAA1191, KIF1C, KIFC2, KLF5, KLHL1, KLK2, KPNA3, KRT16, KRT19, KRT6A, KRT6B, KRT6C, LAMA1, LAMA3, LAMA5, LAMB3, LAMC1, LCP1, LHFPL2, LIFR, LIMCH1, LITAF, LMLN, LPCAT3, LPIN2, LRBA, LRP1, LRP3, LRRC26, LRRC47, LRRN1, LTBP3, MACROD1, MAF, MAFB, MAGEA12, MAGEF1, MALT1, MANEA, MANSC1, MAP2K1, MAP3K12, MAP3K14, MAP7D1, MAPK12, MAPT, MARK2, MAST3, MBP, MCCC2, MCMBP, MCTP2, MDK, MED1, METRN, MEX3D, MIB2, MIPEP, MKNK2, MLEC, MLST8, MLX, MMD, MMP24OS, MRPS12, MRPS16, MSN, MSRB3, MT-CO2, MT-ND2, MT-ND6, MTMR9, MTOR, MTSS2, MVP, MXRA8, MYH10, MYL6, MYL9, MYO1D, MYO5B, MYO6, NAA60, NAPRT, NARF, NCOR2, NCS1, NDUFB4, NEFL, NFATC2IP, NFATC3, NFIB, NFIX, NFRKB, NHERF1, NIBAN2, NIPAL1, NME3, NONO, NPC1, NPPC, NR1D2, NRIP1, NRP1, NSMF, NUP93, NXN, OPLAH, PAK4, PALLD, PAPOLA, PARP10, PCGF3, PCYOX1L, PDCD4, PDIA3, PDLIM5, PDXDC1, PEBP1, PEG3, PELI2, PERP, PEX10, PGAP6, PHKA1, PICK1, PIK3C2B, PIK3CB, PIK3CD, PIK3R2, PIP4K2A, PKIB, PKP3, PLA2G2A, PLEKHB2, PLPPR2, PLXNB3, PODXL, PPFIBP2, PPIF, PPP1R14B, PPP1R14C, PPP6R1, PRAC1, PRCP, PRDM4, PRKAR1B, PRR15L, PRSS23, PRUNE2, PSAT1, PSD3, PTER, PTMS, PTPN1, PTPN21, PTPRF, QKI, QSER1, QSOX1, RAB11FIP3, RAB11FIP4, RAB36, RAB3B, RAB3D, RABL2B, RAC3, RAD51AP1, RALGDS, RAMP1, RAP2C, RARG, RASEF, RBM47, RDH11, RDX, REEP3, REEP6, REPIN1, RHOC, RHOD, RHOV, RHPN1, RNF187, ROR1, RPA1, RPS6KB2, RTL6, S100A11, S100P, S1PR3, SAMD9, SAPCD2, SCAP, SCP2, SDC4, SDK1, SEC23A, SEL1L3, SELENBP1, SEMA3C, SEMA6A, SEPTIN5, SEPTIN9, SERINC2, SERPINB6, SESN3, SFT2D2, SGMS2, SH3BGRL, SH3GL1, SH3RF1, SIPA1L2, SKP2, SLC16A6, SLC22A31, SLC25A1, SLC25A10, SLC25A6, SLC33A2, SLC35B1, SLC35F5, SLC39A11, SLC39A4, SLC43A2, SLC4A4, SLC6A8, SLC7A8, SMCO4, SNN, SORBS2, SOX12, SP140L, ST13, ST3GAL1, STAP2, STAT3, STC1, STK24, STK40, STUB1, STXBP5L, SULT2B1, SYNGR2, SYNGR3, SYNJ1, SYTL2, SZT2, TAGLN2, TANC1, TAX1BP3, TBC1D14, TBC1D4, TBPL1, TEDC1, TEP1, TERF2IP, TFAM, TGFBR1, TGIF2, TGOLN2, THBS1, TLE5, TLR3, TM9SF3, TMBIM1, TMC6, TMEM120A, TMEM121B, TMEM132A, TMEM14A, TMEM181, TMEM184A, TMEM185B, TMEM41B, TMEM65, TMSB4X, TMT1A, TNFRSF10B, TNFSF15, TP53INP1, TPM4, TPRG1L, TRAP1, TRIM49D1, TRIM49D2, TRPV6, TSC22D4, TSPAN9, TSPYL1, TSPYL4, TTC17, TUBA4A, TUBB4A, TUFT1, TULP4, TXNDC15, TXNIP, UBD, UBR3, UGT2B11, UGT2B15, UGT2B17, UGT2B28, UNG, URGCP, USP5, VASN, VAV2, VHL, VIM, VIPR1, VPS18, VSIG10L, VWA1, VWF, WASF3, XBP1, YJEFN3, ZBTB10, ZFP36L1, ZIM2, ZMYND8, ZNF217, ZNF367, ZNF512B
